Gene lists read by software from the paper's tables and supplementary files (Rummagene). Names were converted to human gene symbols, whatever the organism studied; row order is not kept.

Genes (10): AXL, ROR1, FOLR1, DLL3, KLRK1, GPC3, EGFR, GUCY2C, MUC1, HSPA5
Column: itt-14-655.nxml-Table_2-Target

Paper: PMC12212355
